Gene lists read by software from the paper's tables and supplementary files (Rummagene). Names were converted to human gene symbols, whatever the organism studied; row order is not kept.

Genes (26): PPP1R27, FHL3, RPS3, NRAP, UBB, NDRG2, TPI1, EEF1G, HSPB7, GAMT, RPS2, PYGM, GPX4, ENO3, COX6A2, NDUFB7, MRPL20, DES, FBXO32, HBA1, FTL, RPLP0, ALDOA, EEF1A1, RPS9, EEF1D
Column: ACEL-17-e12725-s003.xlsx-Sheet1-Unnamed_1
Caption: plus old” cohorts. A list of the top 50 genes is presented in Table **S3**  Click here for additional data file

Genes (41): UGP2, HSPE1, PDCD5, CRLS1, MRPL50, MRPS28, RIDA, IFTAP, ACOT13, HAT1, GLRX2, DYNLT1, CA2, GON7, CIAO2A, DPM1, MTIF3, H2AZ1, SMIM19, ETFRF1, NDUFB6, ENY2, MRPL35, MPC1, COPS5, MRPL34, TMEM126A, METTL5, COA6, SSBP1, SAR1B, WASHC3, PSMA3, PLGRKT, MRPS33, NDUFAF4, UQCRH, SDHAF3, ELOC, UCHL3, TMEM126B
Column: ACEL-17-e12725-s003.xlsx-Sheet1-Unnamed_6
Caption: plus old” cohorts. A list of the top 50 genes is presented in Table **S3**  Click here for additional data file

Paper: PMC5847858
